Gene lists read by software from the paper's tables and supplementary files (Rummagene). Names were converted to human gene symbols, whatever the organism studied; row order is not kept.

Genes (252): ABRAXAS1 ACVR1B ACVR2A ACVR2B AKT1 AKT2 APC ARAF ARHGAP35 ARID1A ARID1B ARID2 ASCC3 ATF7IP ATM ATR ATRX ATXN3 AURKA AXIN1 AXIN2 AXL BAP1 BARD1 BIRC3 BMPR1A BMPR1B BMPR2 BRAF BRCA1 BRCA2 BRCC3 BRD4 CARD11 CDC25B CDC42 CDH1 CDKN2A CHD1 CHD3 CHD4 CHEK2 CLK2 CREBBP CRKL CTCF CTNNA1 CTNNA2 CTNNA3 CTNNB1 CTNND1 CUL5 DAXX DDX3X DHX9 DNMT1 DNMT3A DNMT3B EGR3 EHMT2 ELK1 EME1 EP300 EPHA2 EPHB1 ERBB2 ERBB3 ERCC3 ERCC6 FANCA FANCD2 FANCE FANCI FAT1 FAT3 FAT4 FBXW7 FGFR1 FGFR3 FLNA FLT1 FLT3 G2E3 GATA6 GNAS H1-4 H3C11 H3C4 H3C8 HERC2 HFM1 HUWE1 IDH1 IDH2 IKBKE INHBA INO80 INPPL1 INSRR IRF4 IRF6 KANSL1 KAT5 KDM5C KDM6A KDR KEL KIF1A KMT2A KMT2B KMT2C KMT2D KMT2E KRAS LEF1 LYN MACF1 MAD2L2 MAP2K1 MAP2K4 MAP3K1 MARK2 MCM3 MCPH1 MED12 MEN1 MET MGMT MITF MLH1 MLH3 MPG MPLKIP MRE11 MSH2 MSH3 MSH5 MSH6 MTOR MUS81 MYC MYCN MYH9 NCOA3 NCOR1 NF1 NFATC2 NIPBL NOTCH1 NOTCH2 NOTCH3 NRAS NSD2 NUF2 NUP93 OGG1 PAK5 PALB2 PARP1 PARP2 PARP4 PAXIP1 PBRM1 PDGFRA PER1 PIK3C2G PIK3CA PIK3R3 PLCG1 PLXNB2 PMS2 POLB POLD1 POLD2 POLE POLN POLQ PPP4C PRDM14 PREX2 PRKD1 PRKDC PRKN PRMT5 PTEN PTMA PTPRD PTPRS PTPRT RAB35 RAD17 RAD51AP1 RAD9A RAF1 RARA RB1 RBM10 RBMX RECQL5 REV1 REV3L RFC5 RICTOR RNF111 RNF168 RNF43 RPL22 RPL5 RPS6KB2 RRAS2 RREB1 RRM1 RTEL1 RXRA SACS SCAF4 SETD2 SF3B1 SIN3A SLX4 SMAD2 SMAD3 SMAD4 SMAD6 SMAD7 SMARCA1 SMARCA4 SMARCC1 SMO SPEN SPRED1 SPTA1 SPTAN1 SRC STK11 TBX3 TCF7L2 TENT4A TERT TET2 TGFBR1 TGFBR2 TOPBP1 TP53 TP53BP1 TP63 TRAF3 TTK WDR48 WRN XAB2 XRCC6
Column: 41588_2025_2468_MOESM4_ESM.xlsx-Supplementary_Table_4-Unnamed_4

Genes (253): ABRAXAS1 ACVR1B ACVR2A ACVR2B AKT1 AKT2 APC ARAF ARHGAP35 ARID1A ARID1B ARID2 ASCC3 ATF7IP ATM ATR ATRX ATXN3 AURKA AXIN1 AXIN2 AXL BAP1 BARD1 BIRC3 BMPR1A BMPR1B BMPR2 BRAF BRCA1 BRCA2 BRCC3 BRD4 CARD11 CDC25B CDC42 CDH1 CDKN2A CHD1 CHD3 CHD4 CHEK2 CLK2 CREBBP CRKL CTCF CTNNA1 CTNNA2 CTNNA3 CTNNB1 CTNND1 CUL5 DAXX DDX3X DHX9 DNMT1 DNMT3A DNMT3B EGR3 EHMT2 ELK1 EME1 EP300 EPHA2 EPHB1 ERBB2 ERBB3 ERCC3 ERCC6 FANCA FANCD2 FANCE FANCI FAT1 FAT3 FAT4 FBXW7 FGFR1 FGFR3 FLNA FLT1 FLT3 G2E3 GATA6 GNAS H1-4 H3C11 H3C4 H3C8 HERC2 HFM1 HUWE1 IDH1 IDH2 IKBKE INHBA INO80 INPPL1 INSRR IRF4 IRF6 KANSL1 KAT5 KDM5C KDM6A KDR KEL KIF1A KMT2A KMT2B KMT2C KMT2D KMT2E KRAS LEF1 LYN MACF1 MAD2L2 MAP2K1 MAP2K4 MAP3K1 MARK2 MCM3 MCPH1 MED12 MEN1 MET MGMT MITF MLH1 MLH3 MPG MPLKIP MRE11 MSH2 MSH3 MSH5 MSH6 MTOR MUS81 MYC MYCN MYH9 NCOA3 NCOR1 NF1 NFATC2 NIPBL NKX2-1 NOTCH1 NOTCH2 NOTCH3 NRAS NSD2 NUF2 NUP93 OGG1 PAK5 PALB2 PARP1 PARP2 PARP4 PAXIP1 PBRM1 PDGFRA PER1 PIK3C2G PIK3CA PIK3R3 PLCG1 PLXNB2 PMS2 POLB POLD1 POLD2 POLE POLN POLQ PPP4C PRDM14 PREX2 PRKD1 PRKDC PRKN PRMT5 PTEN PTMA PTPRD PTPRS PTPRT RAB35 RAD17 RAD51AP1 RAD9A RAF1 RARA RB1 RBM10 RBMX RECQL5 REV1 REV3L RFC5 RICTOR RNF111 RNF168 RNF43 RPL22 RPL5 RPS6KB2 RRAS2 RREB1 RRM1 RTEL1 RXRA SACS SCAF4 SETD2 SF3B1 SIN3A SLX4 SMAD2 SMAD3 SMAD4 SMAD6 SMAD7 SMARCA1 SMARCA4 SMARCC1 SMO SPEN SPRED1 SPTA1 SPTAN1 SRC STK11 TBX3 TCF7L2 TENT4A TERT TET2 TGFBR1 TGFBR2 TOPBP1 TP53 TP53BP1 TP63 TRAF3 TTK WDR48 WRN XAB2 XRCC6
Column: 41588_2025_2468_MOESM4_ESM.xlsx-Supplementary_Table_5-Supplementary_Table_5_Tapestri_panel-covered_gene_information_select_pathways_are_annotated

Paper: PMC12900634
